Gene lists read by software from the paper's tables and supplementary files (Rummagene). Names were converted to human gene symbols, whatever the organism studied; row order is not kept.

Genes (17): BMP1 COL1A1 COL1A2 CREB3L1 CRTAP FKBP10 IFITM5 KDELR2 MBTPS2 P3H1 PPIB SERPINF1 SERPINH1 SP7 SPARC TMEM38B WNT1
Column: 11914_2021_Article_680.nxml--Gene
Caption: Rare mutations in **1**  Genes currently linked to osteogenesis imperfectaCOL1A1COL1A2P3H1PPIBCRTAPFKBP10SERPINH1BMP1KDELR2TMEM38BSP7WNT1CREB3L1MBTPS2SPARCSERPINF1IFITM5TENT5/FAM46A

Genes (24): ALPL ANO5 ATP6V0A2 CA2 CLCN7 CTSK FKBP10 FKBP14 GORAB IFIH1 NBAS NOTCH2 P4HB PLOD1 PLOD2 POLR3A PYCR1 RIGI RUNX2 SEC24D TNFRSF11A TNFRSF11B TNFSF11 XYLT2
Column: 11914_2021_Article_680.nxml--Gene_inheritance
Caption: Rare mutations in **1**  Genes currently linked to osteogenesis imperfectaCOL1A1COL1A2P3H1PPIBCRTAPFKBP10SERPINH1BMP1KDELR2TMEM38BSP7WNT1CREB3L1MBTPS2SPARCSERPINF1IFITM5TENT5/FAM46A

Paper: PMC8551106
